Paper: PMC13525442
Source: Rummagene, which extracts columns of genes from supplementary tables. Genes are given as human symbols even where the study used another organism, and not in the table's order.

Column: CDR-2026-7359278-s001.xlsx-Table_2-Exposure; CDR-2026-7359278-s001.xlsx-Table_3-Exposure; CDR-2026-7359278-s001.xlsx-Table_4-Exposure; CDR-2026-7359278-s001.xlsx-Table_5-exposure
Genes (19): PCSK9, APOE, KIR2DS4, CES2, FURIN, ITGAV, CD4, FABP2, FN1, SPINK8, BMP6, PKD1, LPA, VSNL1, AGER, TINAGL1, SDCCAG8, TGFB1, BLMH

Column: CDR-2026-7359278-s001.xlsx-Table_7-probeID; CDR-2026-7359278-s001.xlsx-Table_7-Gene
Genes (14): TINAGL1, FOLH1, NCAN, PKD1, TGFB1, ITGAV, SDCCAG8, HYOU1, INSR, PARP1, FST, BMP6, PCSK9, FN1
